Paper: PMC12710152
Source: Rummagene, which extracts columns of genes from supplementary tables. Genes are given as human symbols even where the study used another organism, and not in the table's order.

Column: MDS-40-2746-s007.docx-3-Gene
Genes (8): LRRK2, SNCA, PRKN, RAB32, GBA1, PINK1, PARK7, VPS35
